Paper: PMC12132746
Source: Rummagene, which extracts columns of genes from supplementary tables. Genes are given as human symbols even where the study used another organism, and not in the table's order.

Column: JAH3-14-e037802-s001.pdf-3-Antibody
Genes (10): ANGPTL4 CCL7 CCL8 ECM1 FBLN1 IL6R PCSK1 PCSK9 SMPD1 USP15

Column: JAH3-14-e037802-s001.pdf-4-Gene_name_of_Protein
Genes (32): ACYP2 ADGRE2 ADI1 ANG APOH ART3 B3GALT6 COLEC10 CR2 CSK DECR1 ENPP2 EPHB1 HDHD2 IL18R1 ITGA2 KIR2DL3 MATN2 METTL24 MFAP4 MYBPC1 PI3 PNLIPRP2 PSME2 RBP1 SERPINF2 SHH SIRPA ST3GAL6 TNFRSF21 TNFSF14 ZFAND1

Column: JAH3-14-e037802-s001.pdf-5-IHH
Genes (35): ADH6 CD68 COCH CP CTSB GABARAPL2 ICAM1 ICAM5 ICOSLG INHBC ITIH5 KYNU LPO LRP11 MBL2 NAGK NCAM2 NHEJ1 NMT2 NTM OLFM1 OLFM2 PATE4 PTGDS PTPN7 RET RHOC ROBO2 SERPIND1 SMAP1 SPINK1 SPINK2 STC1 THSD1 XCL2

Column: JAH3-14-e037802-s001.pdf-6-PLEK
Genes (35): AKR1C3 APOF BTD CALCOCO2 CHRD CNDP1 CR1 DEFB1 F13B FAM20B FLT4 GOLM1 GSN ITLN1 KIR2DL4 KL KLK13 LRP8 MANSC4 MMP10 MPO MUC16 NBL1 PARP1 PCBD1 PLEKHA7 S100A6 SDF2 SFTPB SH3BP2 SPINK4 TF THBS2 UBE2C YEATS4

Column: JAH3-14-e037802-s001.pdf-7-CLEC3B
Genes (35): ADH7 AKR1B1 AOC1 AOC2 CDH17 CETN3 CFL2 CHI3L2 COL15A1 CPXM1 DBI DBNL DNAJB12 EFNA3 EPHB6 FJX1 FUT3 GCA HBZ LEAP2 LECT2 NEGR1 NME2 OPCML PDHX PGM2 PIGR PLEKHA1 PRDX1 SARS2 SERPINA9 SLAMF6 SUMO3 TMEM190 XXYLT1

Column: JAH3-14-e037802-s001.pdf-8-SCG3
Genes (35): ACVRL1 ADAM9 AFM ASGR1 BPI CA10 CEL CLPS CNN1 CRYGD CTSO FLRT3 FSTL3 GFRAL GLIPR2 GNRH2 HTRA1 IGLON5 KCNAB2 KRT20 LTF MAPK9 MGP MMAB MTRF1L PGLYRP2 POSTN PRSS57 PSG9 SDF2L1 SRL STAT3 TMEM9 TP53I3 VWA1

Column: JAH3-14-e037802-s001.pdf-9-SERPINB1
Genes (35): ACY1 ADAM22 ARHGAP25 AZGP1 B3GNT8 CA6 CCL28 CDNF CHST11 COL6A2 CREG1 DCTPP1 FLRT2 FOXO3 GFRA2 GLTPD2 GNMT HNRNPAB LDHA LMAN2 MAPK3 MGAT1 NNMT PARVA PDCD6 PLCG1 PRCP RBP7 RGMA SDCBP2 SEZ6L SPHK1 SRI TRIM3 XRCC4

Column: JAH3-14-e037802-s001.pdf-10-B3GAT3
Genes (35): ABO CLN5 COL1A1 CRYZ CSGALNACT2 ENGASE FAH FCN1 FETUB GMDS GRAMD1C GRHPR IL18RAP IL2RA IL6ST INHBA IRAK4 ISOC1 KLK8 LZIC MAP3K3 MCL1 MDH1 PROS1 PSG4 PTPRJ QDPR RAB6B REG3G ROR1 SDSL SECTM1 SORD TAPBPL TG

Column: JAH3-14-e037802-s001.pdf-11-CXCL1
Genes (35): ACADM AGRP ALAD ATF6 BOC CASP3 CBR3 CCL19 CD8A CDH5 CNTN2 CRP DLK1 DTD1 EIF2B1 FAIM FKBP7 GLRX2 GZMA GZMM HRG HSPA13 LRP10 MINPP1 NAAA NPL PDGFA PGLYRP3 POMGNT2 PRSS2 PSAPL1 SEPSECS SHANK3 STAT6 THBS3

Column: JAH3-14-e037802-s001.pdf-12-CLEC4G
Genes (35): APMAP APP ASL BMPER C7 CAMP CCL11 CCL21 CCL22 CD248 CD36 CPB2 CXCL6 DNAJC17 EFEMP1 EGFLAM FGL2 FOLR3 GRAP HS3ST3B1 IGSF3 IGSF8 INSR LAMC2 LEPR LGALS3BP LYPD3 MMP12 NAP1L4 PCOLCE2 PLAU POLM SCARF1 SCO2 UBLCP1

Column: JAH3-14-e037802-s001.pdf-13-FAHD1
Genes (34): ADK ASF1A BCL10 CA1 COL3A1 CPLX1 CPLX2 CRLF1 DSG2 ECH1 EFNA5 FAM3B FCRL4 GAS1 GSTT2B IGF1R IL27RA LDHC LINGO1 LSAMP MPPED2 NRP1 NUDT5 OMD PEX14 PPIE PSMB4 PTGES2 RPE S100A2 SERPINA12 SFRP1 SHBG USP15

Column: JAH3-14-e037802-s001.pdf-14-TNFSF12
Genes (35): ACP5 ARRB1 ASRGL1 CCDC134 CD46 CEACAM8 CNTN1 CPQ FABP2 FAM20A FOLH1 GPC5 HPCAL1 HSP90B1 HTN3 IFNGR1 IL20RA IL22RA2 ISG15 KLK14 LILRA2 LRPAP1 NAGLU NUDT9 PDK1 PKLR PLXNB2 PPA1 PPP1R1A SCARF2 SPOCK2 SULT1A3 TCEA2 TCL1A TCN2

Column: JAH3-14-e037802-s001.pdf-15-PLG
Genes (35): AKR1A1 ALDH6A1 ARFIP1 B4GALT2 BRSK2 CAMK2D CPA4 CTSS DCXR DMKN EPHA5 GLCE GMPR GMPR2 GUCA2B IL11RA IL12RB1 IL1R1 LCN1 LIMA1 LRIG3 MAN1C1 MAP1LC3A MAPRE2 MMP19 NT5M NTRK2 PDGFRA PECR PTGFRN RNASE2 RTN4R SUB1 TIE1 TIRAP

Column: JAH3-14-e037802-s001.pdf-16-DTD2
Genes (35): AIF1L APOBEC3G ARB2A CD300A CFI CLINT1 CPZ CREB3L4 CRTAC1 CST2 ENTPD6 FAM171B FCN3 FGFBP1 HINT1 INPP5B KREMEN1 MFGE8 NELL1 NID1 OLFML3 PF4 PLAUR PLOD2 PNP PSAP RSPO1 SYK TBCE TMEM132B TNFRSF19 TPM4 UAP1 UGT1A6 VAV1

Column: JAH3-14-e037802-s001.pdf-17-KIRREL2
Genes (35): A4GALT ACAT1 APOA5 CAPG CBLN1 CCDC126 CFHR3 CNRIP1 COL9A1 CRIPTO CST6 CTSH EPHA10 EPHB4 FCGR3A GDF15 LILRB2 MANSC1 MMP7 MPST NCF1 NID2 NPDC1 PCSK1 PDCD1LG2 PLA2G7 RBM17 RNPEP S100A7 SGK3 SNAP29 TINAGL1 UNC5D UXS1 XPNPEP1

Column: JAH3-14-e037802-s001.pdf-18-RTP4
Genes (35): ABHD10 ANXA1 ASIP C1QC CCS CD200R1 CFD CHGA CHL1 COL6A3 CPNE1 CRYBB1 CX3CL1 CYB5A DKK3 ENPEP FGG GGPS1 GKN2 HBEGF ITIH2 MCF2L NAPG PCDH10 PCSK9 PPIC PYGL RFESD ROR2 STIM1 STX7 THYN1 TPI1 TRIL VWC2

Column: JAH3-14-e037802-s001.pdf-19-OAF
Genes (35): ADAMTS5 ADGRF5 B3GNT2 BCAM BDNF BOLA3 C9 CD48 CSF2RB CST4 DARS2 DHX58 DPT EPHA4 EPO FLII IFNL3 KLK3 MAN2B2 MANEA MAP2K1 MFAP2 NEO1 PDCD5 PF4V1 PGD PGP PLXNA1 POR PRSS22 RNASE1 SEMA3E SIGLEC5 SPINT3 STAMBPL1

Column: JAH3-14-e037802-s001.pdf-20-SERPINA1
Genes (35): ACBD7 ACOT13 ADIPOQ APOE ARG1 ATXN3 C1QTNF3 CA12 CCL8 CNPY3 COL18A1 CRHBP DNAJC27 FMOD FN1 GNPDA1 IGFBP4 IGFBP6 KLKB1 LDHB LYVE1 MCEE NT5C PPIH RCN1 RFK RNASE3 SELPLG SEMA6A SPP1 TBCB TFPI TPSB2 TWSG1 USP8

Column: JAH3-14-e037802-s001.pdf-21-LILRA6
Genes (35): ACADVL APLP2 ASPN BET1L BMP1 BPIFA2 CFHR1 CLIC5 DECR2 DEFA5 ERAP2 F7 FCRLB GLO1 GPNMB KLK12 LCP1 LRRTM2 MSMB MYOC NMT1 NTNG1 PDE4A PDGFD PLAT QSOX2 RCAN1 RRM2B RSPO3 SCIN SMOC1 SNCA SNX8 TAC1 TREML1

Column: JAH3-14-e037802-s001.pdf-22-IDUA
Genes (35): ANTXR2 ARL4D ARSK BDH2 BOLA1 CCL18 CTSV ECM1 EDAR ENDOU GBP1 GSTM1 HTATIP2 IFI16 IGFBP5 KLB KPNA6 LGR4 MGAT2 MGAT4B MTHFSD NUDT12 PRDX6 RECQL REG1B RELT S100A4 SEMA5A SIGLEC7 SIRPB1 SPINT2 TES TGM2 TNFRSF11B VAT1

Column: JAH3-14-e037802-s001.pdf-23-MMP1
Genes (35): AKR1C4 AMY2B BCAN BID BPNT1 CFHR4 CHGB CLEC1B CLSTN1 CMBL CRNN CST7 DAPP1 ECI2 FAM177A1 FAS FGFBP3 GCLM IDI2 IL5RA IL9 MVD NADK NPNT NPPA OSMR PGLS PRSS27 PSG5 PTHLH STAMBP TMEFF1 TNFAIP6 TNFSF15 TSG101

Column: JAH3-14-e037802-s001.pdf-24-TFF3
Genes (35): AKR1D1 ANGPTL4 APOC3 C1QTNF9 CACYBP CDCP1 COLEC11 CSRP1 CTSZ DKK1 DPEP2 DUSP28 DUT EDIL3 ENPP7 FOLR2 GLRX GP5 IFIT3 IGFALS INSL5 LRRC15 MAN1A2 NT5C2 PDLIM1 PLXND1 PREP SAA4 SRGN STX8 TNC TNFRSF17 TPST2 UGT1A1 UNC5C

Column: JAH3-14-e037802-s001.pdf-25-HSPB1
Genes (35): ACAT2 APOL1 ARF4 ARL3 CACNA2D3 CCL3 CCL7 CD14 CLSTN2 CNTN5 COL6A1 CRABP2 CSF1R FAP FCN2 GNLY HABP4 HEXB IDI1 IGF2R IL1RAP LDLRAP1 LHB PLTP PPID REG1A RMDN1 S100A12 SAR1A SEMA3C SERPINA3 SF3B4 ST6GALNAC6 TNFAIP8 VEGFC

Column: JAH3-14-e037802-s001.pdf-26-FTL
Genes (35): A1BG ADH5 ALKBH3 ANXA11 APCS ATP1B2 CD274 CHST12 CILP2 EIF1AD GLIPR1 IL10RB IL22 IVD LILRB5 LRIG1 MDGA2 NFASC NMRAL1 NUDCD3 OLA1 OMG PDGFRL PDXK PEAR1 PPP1R14A PRPSAP1 REG3A RRM1 SIGLEC14 TAGLN TGM4 THG1L TNFSF8 WFDC2

Column: JAH3-14-e037802-s001.pdf-27-CA3
Genes (35): AGRN AMY1A APRT ARHGEF25 B4GALT7 C6 CCM2 CDHR5 CFHR2 CPB1 CYB5D2 DSC2 ENTPD5 FBP1 G3BP1 GAS6 GRAP2 GSTP1 NME4 NRP2 NT5C3A NTF3 OGN PKP2 RGMB SAT2 SCGB3A1 SERPINA4 SERPINB8 SFRP4 SIGLEC12 SMPDL3A SPARCL1 TAX1BP3 UNC5B

Column: JAH3-14-e037802-s001.pdf-28-GNPTG
Genes (35): ANXA4 BPHL CD244 CST5 DCTD FGL1 FHIT FIS1 GATM GC GLUL GUK1 IBSP IGFBP2 KNG1 LAG3 LGR5 LY9 MET MFNG MMP16 NTN4 PHPT1 PRG3 PSG7 PTN RARRES1 ROBO1 SCGN SERPINH1 SORCS1 SPATA20 SPINK6 TMEM132A ZYX

Column: JAH3-14-e037802-s001.pdf-29-CD72
Genes (35): ANKRD27 APOA1 C5 CD59 CHIT1 CXCL9 DDOST DNER EVA1C F11 FH GSTM3 GSTZ1 HAGH HEXIM1 HMBS INHBB KRT5 LGALS9 LMAN2L MAPK13 MX1 MXRA7 NOTUM NSFL1C NTN1 PAICS PPIL1 PRKCA PRPSAP2 PRSS3 SCUBE3 SELL SEMA3G TFRC

Column: JAH3-14-e037802-s001.pdf-30-HS6ST3
Genes (35): ADAM23 AGFG1 ANGPT2 ANXA2 BTC CBR1 CD4 CXCL5 DNAJB11 DYNLL2 FABP1 FGFR3 GPT GZMB HDHD3 HOMER2 IGFBP1 IL17B ITPA LOXL3 LRP12 LRP4 MMP13 MUSK NDRG3 NIT2 NOTCH3 NT5E PAK4 PENK SERPINA11 SERPINE2 TGFBR3 TIMP2 TXNDC5

Column: JAH3-14-e037802-s001.pdf-31-HMOX1
Genes (35): ADH1C ADM2 AMBP BTNL8 C3 C8G CA13 CCL14 CCL27 CD109 CDON CFH CHKB COL2A1 CRAT DLL4 DPY30 GALNT16 HGD LIFR LILRB3 NPW PCNP PELO PLA2G2A PPCS PTGR1 QPCT S100A14 SEMA4A SLPI TIMD4 VEGFA VIT VPS26A

Column: JAH3-14-e037802-s001.pdf-32-PYY
Genes (35): ADH1A ANGPTL1 ANGPTL3 APOC1 CHI3L1 CLEC11A CXCL12 DCLK1 EBI3 ERLEC1 FUT8 GFER GLB1 GNPNAT1 GP1BA H6PD IRF3 JUND LILRA4 MAX MMP8 NLGN1 PCBD2 PDE5A PFKM RAB1A RBP4 RGS18 S100A16 SEMA6B TIGIT TMEM106A TXNDC15 VOPP1 ZG16B

Column: JAH3-14-e037802-s001.pdf-33-SAA2
Genes (35): ABLIM3 BTN3A3 CALCB CAPN2 CCDC80 CD33 CRADD DNAJC30 EGF ESD FKBP1B GFRA1 GSS GUSB HGFAC HSPG2 KDR LAYN NCR1 NPTX2 PIANP PLCG2 PLXNC1 POLI PTK7 SIGLEC1 SIRPG TALDO1 THBS4 TLR1 TPP1 TRIO TSTD1 TXNL4B VASN

Column: JAH3-14-e037802-s001.pdf-34-CCL17
Genes (35): ALCAM ALDH3A1 ARPC1B ASAH2 ASPH CDKN1B CHRDL2 CHST4 CTSD CYB5R2 DNAJA4 DNAJC10 ENG FBLN1 FBLN5 FCGR2B FKBP4 FSTL4 GPC1 GPX7 IL17RA LCT LGALS3 MSR1 NCAN NPTXR PKDCC POMC PRKCB REXO2 RSPO4 SHMT1 SNX1 ST8SIA6 UST

Column: JAH3-14-e037802-s001.pdf-35-CST1
Genes (35): ADH4 ALDH2 ALOX15B CD55 CHMP2B CLMP FCER2 FCRL6 FGF2 FSTL1 GZMK HDGF HHIP LY75 MAPK12 PCDH9 PILRA PIP PNLIPRP1 POGLUT1 PPP2R5A PRSS1 PSMB1 S100A9 SEMA7A SERPINB5 SERPINE1 SH3GLB2 SPINK5 SPINT1 ST13 SVEP1 TCN1 TGFBI WFIKKN2

Column: JAH3-14-e037802-s001.pdf-36-CYTL1
Genes (35): AHSG ALDH3B1 ALDOC CD86 DEF6 DPEP1 ENO3 EPHA2 ESAM FGFR1 FRZB HGF IGDCC4 IL15RA IL33R LILRB1 MARK3 MSMP NDST1 NLGN2 NPPB OBP2B PCOLCE PDIA5 PLD3 PLXNA4 PROC SBDS SNUPN SPON1 SPON2 TTL UROS VNN2 WFIKKN1

Column: JAH3-14-e037802-s001.pdf-37-NUCB1
Genes (35): ADAMTS13 ARSB C1QL1 C4BPA CNP CPM CROT CST3 CTSE DAPK2 DOC2B ELMO1 FCRL1 FLT1 GALP HK2 HSF1 IL16 IL1RN JAG1 KLK10 LRRC32 MPG NDE1 NQO2 PROK2 RARRES2 SIAE SLITRK1 SPINK7 STUB1 THBS1 TIMP3 TNFAIP3 VWA2

Column: JAH3-14-e037802-s001.pdf-38-MASP1
Genes (35): BIN1 BST1 CBL CCL25 CD160 CELA2A CHAD CHST15 COLGALT1 CRISP2 CXCL16 CXCL8 DDT DNAJB1 EVL GPC6 GXYLT1 HYAL1 ITIH1 LGALS4 NAGPA NCAM1 NOG PARK7 PDCD6IP PLA2R1 PRKCSH PRSS8 PXDN SMPD1 TREM1 TSSC4 TYRO3 UBASH3B WFDC5

Column: JAH3-14-e037802-s001.pdf-39-IL17RD
Genes (35): AKR7A2 BLVRA CCL23 CCL5 CES1 CHST9 CLEC12A CRH DEFB4A EFNB2 ENTPD1 EPB41 GPX1 GSTA1 IDO1 IFNAR1 LCN2 MANBA MAPKAPK2 MAPRE1 NMB NTRK3 PCSK2 PTPN9 RALB RNASET2 RPS6KA1 SAA1 SEMA4D SH3BGRL2 SIGLEC9 TEK TMEM132C TMEM132D TNR

Column: JAH3-14-e037802-s001.pdf-40-MRC2
Genes (35): AMY2A C1orf198 CCNH CRISPLD2 CTSF DOK2 EGFR EPHA1 FAM3D FCGR3B GGH HEBP1 LAP3 LILRA5 LYZ MAGI2 MAPK8 MMP2 MST1 PGM1 PNKP REN RTN4IP1 SERPINF1 SIGLEC6 SMAD1 SNPH SPOCK3 STARD5 TESC TNFRSF1A TPST1 TREML2 UROD WWOX

Column: JAH3-14-e037802-s001.pdf-41-CXCL10
Genes (35): C1QTNF5 CASS4 CAT CCL15 CD200 CD300C CD5L CD7 CXCL11 DNAJB14 ELANE ENPP6 FAM171A1 FTCD GM2A GRN GSTO1 HADH HS6ST1 IGLL1 IL7R MGAT4C MIF MTHFD1 NRCAM PDGFRB POFUT1 PPA2 PTPRU RETN SERPINB13 SLITRK3 TLR3 TRDMT1 VWF

Column: JAH3-14-e037802-s001.pdf-42-ACP6
Genes (35): ACAN ANXA5 APOA4 APOL3 ART4 BLVRB CA11 CFHR5 COMT CPOX DEFB104A DLK2 DLL1 DNAJB6 GAPDH GDI2 GPN1 HAPLN1 HBQ1 HEXIM2 IFNLR1 IGFLR1 ITPKA KLC1 LGMN MATN3 MTHFS POFUT3 PSG3 RAB31 SOD3 SULT2A1 SYT11 TNFRSF1B VIM

Column: JAH3-14-e037802-s001.pdf-43-MIA
Genes (35): AMIGO2 ATOX1 B4GALT6 BPIFB1 CNTFR COLEC12 CPN2 CRTAM CTRB2 FBP2 FGF23 FKBP2 GBP2 HAPLN4 HAVCR1 HSD17B14 IDH1 IL1R2 ITIH4 LEFTY2 LGALS2 LRRC4B LUM LYPLAL1 PCSK7 PNLIP REG4 RPIA SELP ST3GAL1 SWAP70 TIMP4 TNFSF13B TXNDC12 UBE2N

Column: JAH3-14-e037802-s001.pdf-44-GSTM4
Genes (35): AGT AKR7A3 ATRN B4GALT1 CA8 CD58 CMPK1 COMP DTX3L ERAP1 FAM151A FUT5 GAA GSR HPGDS IGFBP7 IL2RB LANCL1 MAP2K3 MDGA1 MXRA8 MYZAP NANS NFKB1 NT5DC3 PGLYRP1 PTPRS RNASE4 SERPING1 SRA1 TAGLN2 TFPI2 TGM3 UGDH WBP2

Column: JAH3-14-e037802-s001.pdf-45-KLK11
Genes (35): ACADSB ACE ANTXR1 AP1G2 CCL16 CKMT2 CTRB1 DPP7 DTYMK ECHS1 ERBB3 ESM1 F10 FASN FCGR2A FCRL3 FGR GP6 HIBCH ICAM4 IGFBP3 IRF2 MDK MTHFD2 NOTCH1 NPTX1 PCYOX1 PDLIM4 PMVK PRTN3 RNASE6 SCARA5 SCUBE1 TREM2 VTA1

Column: JAH3-14-e037802-s001.pdf-46-UCMA
Genes (35): A4GNT ACAA1 ADAMTSL1 AP2A2 BCHE CNTNAP2 COL10A1 CRELD1 EMILIN3 ETFA F5 GCKR HAVCR2 HPSE IL12B IL6R KIAA1549L LIPN MATN4 METAP1 NUDT2 OXT PLOD3 PMEL PMM1 PSAT1 RPN1 SELE SERPINA10 SERPINA5 SFTPD SLAMF7 SLITRK6 TEC ULK3

Column: JAH3-14-e037802-s001.pdf-47-GALNT13
Genes (35): ACP1 ADAMTSL2 ALDH1A1 ARSA BMP7 CADM1 CBLN4 CCT5 CD177 CD209 DNAJB4 EGLN1 ENPP5 F2 FER GLRX3 GREM1 IL36R ITIH3 LBP MRC1 MYOM2 PAM PEBP1 PLA2G12B PPT1 PSME1 RAB21 RAP1GDS1 SH3BGRL3 SLIT2 TFF1 UBE2F WFDC1 YWHAB

Column: JAH3-14-e037802-s001.pdf-48-HP
Genes (31): ACAP2 AK1 AS3MT BCAT2 CINP CNTN4 ENO2 EPHB2 GHR GPCPD1 ISLR2 KLK7 LRRC4C MANF MLN MMP9 NQO1 NRXN3 PMM2 PSMD9 QPCTL RAB22A RAD23B SEMA4C SLITRK5 SMOC2 TFF2 TPSAB1 UPP1 VTN WIF1

Column: JAH3-14-e037802-s001.pdf-49-Exposure
Genes (32): ANGPTL4 ANXA11 APOA1 APOC3 ARHGEF25 BCAM CCDC80 CCL7 CCL8 CFHR3 CTRB2 EFEMP1 F2 FBLN1 IL6R MMP10 MMP12 MST1 NQO1 PCSK1 PCSK7 PCSK9 PLG PPIC SERPINA1 SHANK3 SMOC1 SMPD1 THBS2 TNFSF12 UBE2C USP15

Column: JAH3-14-e037802-s001.pdf-50-IL1RN
Genes (12): ANXA2 DHX58 DNAJB4 ECM1 KLC1 LRP4 MAP3K3 MFAP2 MLN MMP1 PDGFRA PLAU

Column: JAH3-14-e037802-s001.pdf-51-Exposure
Genes (32): ANXA11 APOA1 APOC3 ARHGEF25 BCAM CCDC80 CCL7 CCL8 CFHR3 CTRB2 EFEMP1 F2 FBLN1 IL1RN IL6R MMP10 MMP12 MST1 NQO1 PCSK1 PCSK7 PCSK9 PLG PPIC SERPINA1 SHANK3 SMOC1 SMPD1 THBS2 TNFSF12 UBE2C USP15

Column: JAH3-14-e037802-s001.pdf-52-MMP1
Genes (10): ANXA2 DHX58 DNAJB4 ECM1 KLC1 LRP4 MFAP2 MLN PDGFRA PLAU

Column: JAH3-14-e037802-s001.pdf-53-Gene_name_of_Protein; JAH3-14-e037802-s001.pdf-55-Gene_name_of_Protein
Genes (32): ANGPTL4 ANXA11 ANXA2 CCDC80 CCL7 CCL8 CFHR3 CTRB2 DHX58 DNAJB4 ECM1 EFEMP1 F2 FBLN1 IL1RN IL6R KLC1 LRP4 MAP3K3 MFAP2 MMP12 NQO1 PCSK1 PCSK9 PPIC SERPINA1 SHANK3 SMOC1 SMPD1 THBS2 TNFSF12 USP15

Column: JAH3-14-e037802-s001.pdf-54-PLAU; JAH3-14-e037802-s001.pdf-56-PLAU
Genes (10): APOA1 APOC3 ARHGEF25 BCAM MMP1 MMP10 PCSK7 PDGFRA PLG UBE2C

Column: JAH3-14-e037802-s001.pdf-57-Gene_name_of_Protein; JAH3-14-e037802-s001.pdf-59-Exposure
Genes (32): ANGPTL4 ANXA2 APOC3 ARHGEF25 BCAM CCDC80 CCL8 CTRB2 DNAJB4 ECM1 EFEMP1 F2 FBLN1 IL1RN IL6R LRP4 MFAP2 MMP1 MMP12 NQO1 PCSK1 PCSK9 PDGFRA PLAU PLG SERPINA1 SHANK3 SMOC1 SMPD1 THBS2 TNFSF12 USP15

Column: JAH3-14-e037802-s001.pdf-58-PPIC; JAH3-14-e037802-s001.pdf-60-PPIC
Genes (5): ANXA11 CCL7 KLC1 MMP10 PCSK7

Column: JAH3-14-e037802-s001.pdf-61-Exposure
Genes (32): ANGPTL4 ANXA11 ANXA2 ARHGEF25 BCAM CCDC80 CCL7 CCL8 CTRB2 DNAJB4 ECM1 EFEMP1 FBLN1 IL1RN IL6R LRP4 MFAP2 MMP1 MMP12 NQO1 PCSK1 PCSK9 PLAU PLG PPIC SERPINA1 SHANK3 SMOC1 SMPD1 THBS2 TNFSF12 USP15

Column: JAH3-14-e037802-s001.pdf-63-CTRB2
Genes (15): ANXA11 BCAM CCDC80 CCL7 DHX58 EFEMP1 IL6R MMP10 NQO1 PCSK1 PLG PPIC SERPINA1 SMOC1 THBS2

Column: JAH3-14-e037802-s001.pdf-64-Protein
Genes (7): ANGPTL4 CCL7 CCL8 ECM1 IL6R PCSK9 SMPD1

Column: JAH3-14-e037802-s001.pdf-66-Outcome; JAH3-14-e037802-s001.pdf-67-F2; JAH3-14-e037802-s001.pdf-68-SHANK3
Genes (43): ANGPTL4 ANXA11 ANXA2 APOA1 APOC3 ARHGEF25 BCAM CCDC80 CCL7 CCL8 CFHR3 CTRB2 DHX58 DNAJB4 ECM1 EFEMP1 F2 FBLN1 IL1RN IL6R KLC1 LRP4 MAP3K3 MFAP2 MMP1 MMP10 MMP12 NQO1 PCSK1 PCSK7 PCSK9 PDGFRA PLAU PLG PPIC SERPINA1 SHANK3 SMOC1 SMPD1 THBS2 TNFSF12 UBE2C USP15

Column: JAH3-14-e037802-s001.pdf-69-DNAJB4
Genes (29): ECM1 EFEMP1 F2 FBLN1 IL1RN IL6R KLC1 LRP4 MAP3K3 MFAP2 MMP1 MMP10 MMP12 NQO1 PCSK1 PCSK7 PCSK9 PDGFRA PLAU PLG PPIC SERPINA1 SHANK3 SMOC1 SMPD1 THBS2 TNFSF12 UBE2C USP15

Column: JAH3-14-e037802-s001.pdf-70-Gene_name_of_Protein
Genes (10): APOA1 APOC3 DNAJB4 IL1RN MAP3K3 MFAP2 MMP12 PCSK9 PLAU SHANK3

Column: JAH3-14-e037802-s001.pdf-71-SMPD1_8
Genes (28): ANGPTL4 ANXA11 ANXA2 APOA1 APOC3 CCL7 CCL8 CFHR3 CTRB2 DNAJB4 ECM1 F2 IL6R KLC1 MAP3K3 MFAP2 MMP1 MMP10 MMP12 NQO1 PCSK1 PDGFRA PLAU PLG PPIC SHANK3 UBE2C USP15
